Paper: PMC13810592
Gene lists read by software from the paper's tables and supplementary files (Rummagene). Names were converted to human gene symbols, whatever the organism studied; row order is not kept.

Column: ao6c09272_si_001.pdf-2-Unnamed_0; ao6c09272_si_001.pdf-3-Comp
Genes (8): C12orf57, C2, C3, C4A, C5, C6, C7, C9
